Paper: PMC8811461
Gene lists read by software from the paper's tables and supplementary files (Rummagene). Names were converted to human gene symbols, whatever the organism studied; row order is not kept.

Column: Data_Sheet_1.docx-1-Family_member; Data_Sheet_1.docx-2-Family_member; Data_Sheet_1.docx-3-Family_member; Data_Sheet_1.docx-4-Family_member
Caption: available for each cancer type ranged from 45 for CHOL to 512 for COAD (**Supplementary Table 1**)  Click here for additional data file
Genes (14): ARID2, ARID3A, ARID1B, ARID3B, KDM5B, ARID5B, ARID1A, KDM5C, ARID5A, ARID4B, ARID4A, JARID2, KDM5D, ARID3C
